Paper: PMC5686651
Gene lists read by software from the paper's tables and supplementary files (Rummagene). Names were converted to human gene symbols, whatever the organism studied; row order is not kept.

Column: js-01-1272.nxml--Protein_Gene
Caption: We challenged islets from three independent human donors (see Supplemental **Table 1**)  Differential Protein Expression Between CVB4- vs Mock-Infected Primary Human Islets at 48 hpiPCSLC25A4SLC25A5IDH3BMCCC1HIBCHSAMHD1PPOXEIF2AK2RBM14UCHL1SEC24CRAP1GAP2PDCD5GPD1NACAPCP4GHRLPLCXD3VAT1LRPL27PRSS2PPP1R1AUBQLN2ATP6AP1INSWIBGREG3A
Genes (27): APOL2, COX7C, CXCL1, CXCL8, EHD4, GBP1, HIC1, HLA-A, HLA-B, HLA-C, ICAM1, IFIT1, IFIT2, IFIT3, ISG15, KGD4, LAP3, LGALS9, MX1, OAS3, PML, RIGI, STAT1, TAP1, TAPBP, TYMP, WARS1

Column: js-01-1272.nxml--Protein_Gene_1
Genes (28): ATP6AP1, EIF2AK2, GHRL, GPD1, HIBCH, IDH3B, INS, MCCC1, NACA, PC, PCP4, PDCD5, PLCXD3, PPOX, PPP1R1A, PRSS2, PYM1, RAP1GAP2, RBM14, REG3A, RPL27, SAMHD1, SEC24C, SLC25A4, SLC25A5, UBQLN2, UCHL1, VAT1L
